Paper: PMC3564262 (part 1 of 4)
Gene lists read by software from the paper's tables and supplementary files (Rummagene). Names were converted to human gene symbols, whatever the organism studied; row order is not kept.

Column: msb201274-s2.xls-Fig1_changed_genes_RNAPII-up_4h
Caption: Supplementary Table 1FOXO3 induced transcriptional changes
Genes (313): ABCA4, ABCG8, ABHD11, ABHD3, ACP3, AGFG2, AGO4, AGR2, AHR, AKR1C2, ANGPTL1, ANKRD37, APOBEC3D, APOO, ARHGAP1, ARHGAP27, ARHGAP29, ARHGEF12, ARHGEF3, ARID5B, ARLN, ARTN, ASB7, ASCL2, ATG14, ATOSA, ATP8A1, ATXN1, B4GALNT3, BACH1, BCL6, BCR, BDNF, BET1, BIN2, BNIP3, BNIP5, BTNL3, C16orf46, C1orf74, CARMIL3, CASP9, CBLB, CBLN3, CCDC34, CCL20, CCNG2, CD177, CD59, CDC14A, CDCA7L, CFD, CFTR, CHAD, CIB3, CITED2, CLTB, CNTD1, CORO1A, COX7A2L, CPA5, CRIPT, CSNK2B, CTDSP2, CTDSPL, CTNNA1, CTRB1, CYP24A1, CYP2S1, CYP39A1, CYSTM1, DAAM1, DAXX, DDAH1, DDI2, DIO3, DOCK8, DOLK, DPY30, DPYSL2, DSP, DSPP, DUSP18, DUSP5, DYNLL1, DYNLRB1, EBPL, EFNA3, EIF4E3, EPS8L3, ERBB3, ERCC5, ERN1, ESR2, ETHE1, FAM114A1, FBLN1, FBXL12, FBXO30, FBXO32, FBXO38, FEM1C, FHDC1, FOXP1, FRMD8, FXYD3, GADD45B, GALR1, GDA, GLCCI1, GLUD1, GNPDA1, GOLPH3L, GTF3A, GTF3C2, GXYLT2, H3C1, H3C2, HAS2, HERPUD1, HIGD2A, HNF1A, HNMT, HOMER1, HOXC8, HSD17B1, HSD17B11, HSPA1L, HSPA2, ICA1, IER5, IER5L, IFI6, IFT25, IGF1, IGF1R, IL40, INTS6, IRS1, IRS2, ITGB8, JAK1, KBTBD3, KCTD21, KIAA0040, KLF3, KLF5, KLF6, KLHL23, KLHL36, KLK10, KRT10, KRT19, LFNG, LGALS8, LGI4, LGR4, LGR5, LIPH, LITAF, LPXN, LRRC10, LSM4, LURAP1L, LYSET, MAB21L3, MAGI1, MAML3, MAMSTR, MAT2B, MBTPS1, MEGF9, MIGA1, MIPEP, MLLT3, MRPL2, MRPL53, MTNR1A, MXI1, MXRA7, NAT1, NEBL, NEDD4L, NFKBIB, NME4, NR1H3, NXPE2, OPTN, OR4K13, OR51B2, OR9I1, PAPSS1, PCMTD1, PCMTD2, PDLIM5, PDZK1IP1, PERP, PIK3CA, PISD, PLA2G6, PLAAT3, PLCG2, PMAIP1, POP4, PPP1R11, PRM3, PROCR, PRR15, PRR5L, PTPRC, PTTG1IP, QRICH2, RAB25, RAB30, RAB37, RAB40A, RAB43, RAB9A, RALGDS, RALGPS2, RAPGEF1, RARG, RASAL1, RASGEF1B, RERE, RETREG1, RHOBTB1, RICTOR, RIOK3, RPA3, RPL28, RPS6KB2, S100A6, S100P, SAT1, SCARA3, SCARF1, SCRN1, SDR16C5, SDR39U1, SELENOP, SERTAD3, SESN3, SFI1, SFRP5, SH3GLB1, SHLD1, SIGLEC9, SLC16A5, SLC1A1, SLC27A4, SLC39A2, SLC43A2, SLC52A2, SLC5A3, SLC61A1, SLC6A8, SLC7A8, SMPDL3A, SNAP23, SORBS3, SPARC, SPATA24, SPINK1, SPINT1, SPRR2A, SPTSSB, SRP14, STAG3, STK38, SYNE2, TAS2R16, TBCE, TBCEL, TCF12, TCP11L2, TDP2, TFPI, TGFB1I1, TGFBR2, TLR3, TM2D3, TM4SF1, TMEM106C, TMEM234, TMEM50A, TMEM59, TMEM60, TNFAIP8, TNS4, TOR1AIP2, TP73, TPP1, TRAK2, TRAPPC6B, UBB, UBE2D1, UCP3, UPB1, VAMP8, VPS52, WASHC3, WIPI2, WNT16, XTBD1, ZBTB22, ZFPL1, ZNF222, ZNF555, ZNF613, ZNF69, ZNF821, ZNF830

Column: msb201274-s2.xls-Fig1_changed_genes_RNAPII-up_24h
Caption: Supplementary Table 1FOXO3 induced transcriptional changes
Genes (294): ABCA4, ABHD11, ABHD3, ACER2, ACP3, AFF1, AFF4, AGO4, AHNAK, AKAP19, AKR1C2, ANGPTL1, ANKRD1, ANO8, APOBEC3D, APOO, ARHGAP1, ARHGAP17, ARHGAP29, ARHGEF12, ARHGEF3, ARID5B, ASB7, ATG14, ATOSA, ATP8A1, ATXN1, AVIL, B4GALNT3, BACH1, BCL2L1, BCL6, BCR, BDNF, BEST1, BICDL1, BMP4, BNIP5, BRWD1, C1orf226, C2CD4D, CACFD1, CASTOR1, CBLB, CCDC34, CCL20, CCNG2, CD177, CD55, CD9, CD99, CDC14A, CDR2, CFTR, CHAD, CHN2, CITED2, CLTB, CNTD1, CRIPT, CTDSP2, CTDSPL, CTRB1, CYP3A7, CYREN, CYSTM1, DAPK1, DAPK2, DDAH1, DDI2, DIO1, DISP2, DOCK8, DPYSL2, DSP, DUSP18, DUSP5, DYNLRB1, ERBB3, ERO1B, ESR2, ETHE1, ETNK2, FBLN1, FBXO30, FBXO32, FBXO34, FEM1C, FKBP8, FLACC1, FMNL2, FOXD2, FOXO1, FOXP1, FRMD8, FXYD3, GADD45B, GALR1, GDA, GDF15, GJB5, GLCCI1, GLUD1, GMPR, GNB5, GOLPH3, GPR137B, GPRASP1, GSN, H1-10, H3C1, H3C2, HBP1, HDAC1, HNF1A, HNMT, HOXC8, HSPA1B, HSPA1L, HSPA2, IFT25, IGF1R, IRS1, IRS2, ITGB8, ITLN2, ITM2B, JAK1, JMJD1C, KCTD21, KDM7A, KIAA0040, KLF3, KLF5, KLF6, KLHL23, KLK10, KRT19, LFNG, LGI4, LGR4, LGR5, LIMK2, LIPH, LITAF, LRCH4, LRRC42, LSM4, LSMEM1, LY6G5C, MAGI1, MAPK15, MARCKS, MAT2B, MAX, MAZ, MBTPS1, MEAK7, MICAL2, MIGA1, MIPEP, MXD1, MXI1, MXRA7, NAB2, NEBL, NEDD4L, NOP14, NPTX1, NR1H3, NT5C2, NUDT4, NXPE2, OPTN, OR2B2, OR4K13, OR51B2, OR9I1, PA2G4, PAPLN, PARM1, PCMTD1, PDZK1IP1, PEX11G, PEX19, PFKFB4, PISD, PLAAT3, PLCG2, PLPP1, PMAIP1, PNKD, PODXL, PPP1R11, PRR15, PRR5L, PRRC1, PRRT2, PSMG4, PSORS1C1, QRICH2, RAB25, RAB37, RAB40A, RAB43, RALGPS2, RARG, RASAL1, RERE, RESF1, RETREG1, RICTOR, RIOK3, RIPOR1, RNF39, RNF7, RTN3, S100A6, S100P, SAT1, SCARA3, SCARF1, SDR39U1, SEC14L1, SELENOP, SESN3, SFRP5, SHLD1, SIGLEC9, SLC1A1, SLC27A4, SLC39A2, SLC43A2, SLC5A2, SLC6A8, SLC7A8, SMNDC1, SMPDL3A, SNAP23, SNTA1, SNX9, SORL1, SPACDR, SPATA24, SPINT1, SPRR2A, SPTLC2, SRP14, SRPX2, SSH3, ST3GAL4, STAG3, TACC1, TAS2R16, TCF12, TCP11L2, TDP2, TFPI, TGFA, TGFBR2, THBS1, TJP2, TLE5, TMCC3, TMEM17, TMEM245, TMOD1, TMPRSS4, TMPRSS6, TNFAIP8, TNFRSF21, TNFSF15, TNS4, TOR1AIP2, TP53INP2, TRAK2, TSPAN8, UBE2D1, UBE2H, UBE2N, UGT1A3, UGT1A4, WBP1L, WDR45, WFS1, WIPI2, WNK4, WNT16, ZBTB18, ZFTA, ZNF117, ZNF611, ZNF830, ZNF92

Column: msb201274-s2.xls-Fig1_changed_genes_RNAPII-up_4_24h
Caption: Supplementary Table 1FOXO3 induced transcriptional changes
Genes (166): ABCA4, ABHD11, ABHD3, ACP3, AGO4, AKR1C2, ANGPTL1, APOBEC3D, APOO, ARHGAP1, ARHGAP29, ARHGEF12, ARHGEF3, ARID5B, ASB7, ATG14, ATOSA, ATP8A1, ATXN1, B4GALNT3, BACH1, BCL6, BCR, BDNF, BNIP5, CBLB, CCDC34, CCL20, CCNG2, CD177, CDC14A, CFTR, CHAD, CITED2, CLTB, CNTD1, CRIPT, CTDSP2, CTDSPL, CTRB1, CYSTM1, DDAH1, DDI2, DOCK8, DPYSL2, DSP, DUSP18, DUSP5, DYNLRB1, ERBB3, ESR2, ETHE1, FBLN1, FBXO30, FBXO32, FEM1C, FOXP1, FRMD8, FXYD3, GADD45B, GALR1, GDA, GLCCI1, GLUD1, H3C1, H3C2, HNF1A, HNMT, HOXC8, HSPA1L, HSPA2, IFT25, IGF1R, IRS1, IRS2, ITGB8, JAK1, KCTD21, KIAA0040, KLF3, KLF5, KLF6, KLHL23, KLK10, KRT19, LFNG, LGI4, LGR4, LGR5, LIPH, LITAF, LSM4, MAGI1, MAT2B, MBTPS1, MIGA1, MIPEP, MXI1, MXRA7, NEBL, NEDD4L, NR1H3, NXPE2, OPTN, OR4K13, OR51B2, OR9I1, PCMTD1, PDZK1IP1, PISD, PLAAT3, PLCG2, PMAIP1, PPP1R11, PRR15, PRR5L, QRICH2, RAB25, RAB37, RAB40A, RAB43, RALGPS2, RARG, RASAL1, RERE, RETREG1, RICTOR, RIOK3, S100A6, S100P, SAT1, SCARA3, SCARF1, SDR39U1, SELENOP, SESN3, SFRP5, SHLD1, SIGLEC9, SLC1A1, SLC27A4, SLC39A2, SLC43A2, SLC6A8, SLC7A8, SMPDL3A, SNAP23, SPATA24, SPINT1, SPRR2A, SRP14, STAG3, TAS2R16, TCF12, TCP11L2, TDP2, TFPI, TGFBR2, TNFAIP8, TNS4, TOR1AIP2, TRAK2, UBE2D1, WIPI2, WNT16, ZNF830

Column: msb201274-s2.xls-Fig1_changed_genes_RNAPII-down_4h
Caption: Supplementary Table 1FOXO3 induced transcriptional changes
Genes (124): AEBP1, AK2, ANP32B, ANXA3, ARSI, C1orf115, CALML6, CARD14, CBR1, CCNB1IP1, CCND1, CDC45, CDH24, CENPV, CLDN2, CRYBG2, CSRP1, CYP4A11, DDT, DDTL, DDX21, DEFB127, E2F8, EFNB2, EIF2A, EPB41L1, EPHA10, FAM111B, FGD3, FIGNL1, FOSL1, FSCN3, FTSJ1, GAL3ST2, GK2, GPSM3, GRK6, GRWD1, GTPBP4, H2BC13, HACL2, HAO2, HCRTR1, HOXA11, IARS1, IDI2, IL38, IMP4, KCNJ14, KLHDC7A, KRABD2, KRTCAP3, LAMA3, LAMB3, LHFPL7, LIPG, MB21D2, MCM3, METAP2, METRNL, MICB, MMP20, MORC4, MRM1, NAIF1, NOP56, NOP58, NPM1, NR2E3, PBDC1, PHOSPHO1, PIDD1, PLAAT2, PLB1, PLEKHG4, POLD1, POLD2, POLR3K, PPRC1, PROZ, PSMB11, PTGDR2, PURG, RAN, RARA, RBM28, RBP4, RFC5, RFESD, RHOBTB3, RPL5, RPSA, RRP9, RSL1D1, SCD, SEMA3B, SLBP, SLC16A9, SLC19A1, SLC4A9, SNAPC4, SRF, SRSF1, SULT1C4, SUMO3, TAL2, TCAP, TFAP4, THEMIS2, TMEM200A, TNFRSF13C, TRAF3IP2, TRIM16, TRMT1, TROAP, TSR1, TXN2, USP2, UTP14A, VIL1, WDR43, ZNF239, ZNF446, ZNF836

Column: msb201274-s2.xls-Fig1_changed_genes_RNAPII-down_24h
Caption: Supplementary Table 1FOXO3 induced transcriptional changes
Genes (106): AARS1, ACSM3, ANKRD29, ANXA3, ARFRP1, ARSI, ASGR1, ATF3, B4GALT3, C12orf60, C9orf78, CALML6, CATSPERZ, CCDC121, CCDC86, CCNB1, CDCA3, CDCA7, CENPA, CENPV, CFAP184, CHAC1, CHTF18, CISD1, CKAP4, CRYBG2, CSRP1, CXCL2, CYP4A11, D2HGDH, DEPDC1, DMRTA2, E2F8, EIF4EBP1, ERI2, FAM3B, FGD3, FNDC8, FOXRED2, GGACT, GK2, GPT, HAO2, HINT2, IARS1, IFT20, IL38, IMP4, KAT2A, KBTBD7, KIFC1, KRABD2, LIPN, LRATD2, MB21D2, MEAF6, MMAB, MOSPD3, MPV17L2, MTHFD2, NAIF1, NCAPH, NDP, NSUN5, OR13F1, PAK1IP1, PFAS, PHGDH, POLR1D, POLR1F, PPRC1, PSAT1, PSMB11, PSMB9, RACGAP1, RFESD, RPSA, RPUSD2, SCGB1C1, SDC4, SESN2, SKA1, SKA2, SLC19A1, SLC1A4, SLC3A2, SLC7A11, SMCO3, STEAP1, SULT1C4, SUMO3, TACO1, TAL2, TAS2R60, TNFAIP3, TRIM10, TROAP, TSLIG3A, TTPA, USP2, VSIG2, VWA5B2, XPOT, ZBTB42, ZNF446, ZNF577

Column: msb201274-s2.xls-Fig1_changed_genes_RNAPII-down_4_24h
Caption: Supplementary Table 1FOXO3 induced transcriptional changes
Genes (28): ANXA3, ARSI, CALML6, CENPV, CRYBG2, CSRP1, CYP4A11, E2F8, FGD3, GK2, HAO2, IARS1, IL38, IMP4, KRABD2, MB21D2, NAIF1, PPRC1, PSMB11, RFESD, RPSA, SLC19A1, SULT1C4, SUMO3, TAL2, TROAP, USP2, ZNF446

Column: msb201274-s2.xls-Fig_1_confirmed_micro-array-up
Caption: Supplementary Table 1FOXO3 induced transcriptional changes
Genes (221): ABCA4, ABCC5, ABHD3, ACP3, AFF1, AFF4, AGO4, AGR2, AHNAK, AKR1C2, AKR1C3, ALDH3A1, ALPP, AMIGO2, ANG, ANKRD1, ARHGAP17, ARHGAP29, ARHGEF12, ARHGEF2, ARL14, ARRDC3, ASB7, ATG14, ATP8A1, ATXN1, AVIL, B4GALNT3, BACH1, BCL10, BCL6, BICDL1, BRWD1, BTG1, BTNL3, C6orf141, CBLB, CCNG2, CD177, CD55, CD59, CDC14A, CDC34, CDR2, CHN2, CITED2, CLTB, CLU, CORO1A, COXFA4L3, CRIPT, CYP2S1, CYP39A1, CYP3A7, CYP4F3, CYSTM1, DAAM1, DAPK1, DDI2, DOCK8, DPYSL2, DUSP5, DUSP6, EDN1, ERBB3, ERO1B, ETHE1, FBXO30, FBXO32, FBXO34, FGL2, FLACC1, FMNL2, FOSL2, FOXP1, FXYD3, GADD45B, GCNT1, GDA, GDF15, GLCCI1, GM2A, GOLPH3, GOLPH3L, GPR137B, GRAMD1C, GSN, HBP1, HERPUD1, HNMT, HPGD, HSD17B11, ICA1, IER3, IFIT2, IGF1R, IL22RA1, IRS2, ITGB8, ITLN2, ITM2B, JAK1, JMJD1C, KBTBD3, KIAA0040, KLF5, KLF6, KLK10, LFNG, LGR4, LGR5, LIPH, LITAF, LPXN, LURAP1L, LY6G6C, LY6G6D, MAGI1, MAML3, MAX, MBTPS1, MEAK7, MED25, MEGF9, MICAL2, MOAP1, MTURN, MXD1, MXI1, MYADM, NEBL, NECAP2, NEDD4L, NEU1, NT5C2, NUDT4, NXPE2, OPTN, PARD6B, PCMTD1, PDZK1IP1, PFKFB4, PIK3CA, PLCG2, PMAIP1, PNRC1, PRR15, PTTG1IP, RAB25, RAB30, RAB43, RAB9A, RALGPS2, REG4, RERE, RESF1, RETREG1, RHOBTB1, RICTOR, RIOK3, RNF122, RNF19A, RRAS, RTN3, S100P, SCARA3, SEC14L1, SELENOP, SESN3, SLC16A5, SLC1A1, SLC2A10, SLC43A2, SLC7A8, SLPI, SMPDL3A, SNAP23, SNX9, SORL1, SPINK1, SPRY4, SPTLC2, ST3GAL4, STING1, SYNE2, TCF12, TCP11L2, TFPI, TGFA, TGFBR2, THBS1, TJP2, TM4SF1, TMCC3, TMEM59, TMOD1, TMPRSS4, TNFAIP8, TNFRSF21, TNFSF10, TNFSF15, TNS4, TOB1, TOR1AIP2, TP53INP2, TRAK2, TSPAN1, TSPAN8, TST, TUBA1A, UBE2D1, UBE2H, UCP2, VAMP8, VSIR, WBP1L, WDR45, ZMAT2, ZNF117, ZNF792, ZNF92

Column: msb201274-s2.xls-Fig_1_confirmed_micro-array-down
Caption: Supplementary Table 1FOXO3 induced transcriptional changes
Genes (68): AARS1, AK2, ANP32B, BIRC5, CCDC86, CCNA2, CCNB1, CDC45, CDCA3, CDCA7, CDKN2C, CENPA, CISD1, CKAP4, COA7, COQ2, DDX21, DEPDC1, DMAC1, DPH2, E2F8, EREG, FAM111B, FAM3B, FBL, FIGNL1, FOXRED2, GRWD1, H2BC14, H4C13, HSPE1, IMP4, MCM3, MRM1, NAT10, NCAPH, NOLC1, NRM, NUCLEOLIN, PAK1IP1, PFAS, POLD2, POLR1F, POLR3K, PPIF, PPRC1, PSAT1, PTTG1, QTRT1, RACGAP1, RFC3, RFC5, RNASEH2A, RRP9, SCD, SLC16A9, SLC19A1, SLC1A4, TFAP4, TNC, TRMT1, TSR1, TTPA, UTP14A, VIL1, XPOT, ZNF239, ZNF485

Column: msb201274-s2.xls-Fig_S10_changed_genes_RNAPII-Unnamed_1
Caption: Supplementary Table 1FOXO3 induced transcriptional changes
Genes (1198): AAMDC, ABCA4, ABCC5, ABCG8, ABHD11, ABHD15, ABHD17B, ABHD2, ABHD3, ABHD4, ABLIM1, ACADSB, ACADVL, ACBD5, ACOT2, ACOT7, ACOT8, ACOX3, ACP1, ACP2, ACP3, ACP6, ACRBP, ACTA2, ACTL10, ADCK5, ADGRA3, ADGRF3, ADGRF4, ADIG, ADIRF, AGA, AGBL2, AGFG2, AGO4, AGPAT2, AGR2, AGTRAP, AHNAK, AHRR, AHSG, AIF1, AIP, AKNA, AKR1B1, ALAS1, ALDH16A1, ALDH3A2, ALKBH4, ALKBH6, ALOX5AP, ALX3, AMOTL2, AMPD3, ANKRD1, ANKRD37, ANXA11, ANXA2, ANXA2R, AOAH, AP4S1, APC2, APLP2, APOBEC3C, APOBEC3D, APOM, ARHGAP1, ARHGAP17, ARHGAP27, ARHGEF3, ARID5B, ARL8A, ARMCX5, ARNT2, ARSD, ASAP2, ASB4, ASB7, ASCL2, ASPHD2, ATF1, ATF3, ATF4, ATF5, ATG101, ATG13, ATG14, ATOH8, ATP5PO, ATP6V0C, ATP6V1E1, ATP8A1, ATP9A, ATXN1, ATXN7L1, AVIL, AXIN2, AXL, B3GNT4, B4GALNT3, BACH1, BAMBI, BCL2L1, BCL6, BCO1, BCR, BDKRB2, BEND7, BEST1, BFAR, BFSP1, BICDL1, BID, BIN2, BLCAP, BMAL1, BMF, BMP4, BMP7, BNIP3, BNIP5, BORCS8-MEF2B, BRD8, BRF2, BRI3, BRWD1, BTBD8, BTC, BTD, BTN2A2, BTNL3, C11orf52, C12orf75, C12orf76, C15orf40, C19orf12, C1QTNF1, C1QTNF8, C1orf226, C1orf52, C20orf96, C21orf91, C2CD4D, C3orf38, C4orf36, C9orf152, C9orf50, CA13, CACFD1, CADM4, CANT1, CAPN3, CAPN9, CAPNS1, CARMIL3, CASP3, CASP9, CATSPER1, CAV1, CAV2, CAV3, CBLN3, CBR1, CBX7, CCDC136, CCDC32, CCDC34, CCDC68, CCDC77, CCDC80, CCNG2, CCNO, CD44, CD59, CD9, CD99, CDA, CDC14A, CDCA7L, CDH1, CDK5R1, CDK5RAP3, CDKL4, CDKN1A, CDKN1B, CDKN2B, CDKN2C, CDX2, CELSR2, CENPT, CFAP144, CFAP157, CFAP184, CFAP263, CFD, CGN, CHAD, CHD6, CHGA, CHGB, CHKB, CHMP4B, CHN2, CHPF2, CHRM1, CIRBP, CITED2, CLASP1, CLBA1, CLDN14, CLK1, CLTB, CMIP, CMTM7, CNMD, CNNM4, COA5, COA8, COG7, COL16A1, COL17A1, COMMD3, COMMD7, COPS6, COQ10B, COQ7, COQ8A, CORO7, COX19, COX7A2, COX7A2L, COXFA4, CPA5, CPSF1, CRACDL, CRACR2B, CRIPT, CSRP2, CTBP2, CTBS, CTDP1, CTDSP2, CTDSPL, CTF1, CTNNA1, CTNNBIP1, CTRB1, CTSH, CTSL, CXXC5, CYB5D2, CYB5R3, CYBRD1, CYP20A1, CYP24A1, CYP39A1, CYREN, CYSTM1, CYTH3, DAAM1, DAGLB, DAP, DAPK1, DAPK2, DCAF11, DCAF12, DDAH1, DDHD2, DDIT3, DDIT4, DDX28, DECR1, DENND2D, DENND3, DIO1, DIO3, DLGAP1, DMRT1, DMRTA2, DMTN, DNAJB6, DNAJB9, DNAJC17, DNAJC28, DNAJC5, DNMT3A, DOCK8, DOLK, DPEP1, DPM3, DPY30, DPYSL2, DSP, DTD2, DTX3L, DUOX1, DUS1L, DUSP18, DUSP5, DYNLL1, DYNLRB1, EBPL, EDARADD, EEPD1, EFHD1, EFNA3, EGFL7, EGLN3, EHD2, EHF, EIF1B, EIF4E3, ELK3, ELL3, ELMO2, ELP6, EMP2, ENDOD1, ENPP5, EPB42, EPHA1, EPHX4, EPS8L1, EPS8L2, ERBB3, ERCC5, ERMAP, ERN1, ERO1B, ESR2, ETFBKMT, ETHE1, ETNK2, ETV4, ETV5, EVA1C, EXD3, FAHD1, FAM114A1, FAM124A, FAM151B, FAM20A, FAM221B, FAM241B, FAM89B, FBLN1, FBXL12, FBXL22, FBXO24, FBXO30, FBXO32, FBXO33, FBXO34, FBXO36, FBXW5, FER1L5, FGFBP1, FGFRL1, FHDC1, FHL3, FKBP8, FLII, FLNB, FN3KRP, FOSB, FOXA1, FOXD2, FOXN1, FOXN3, FOXO1, FOXP1, FOXP4, FPR3, FRMD8, FSTL1, FSTL3, FTH1, FTL, FUT1, FXYD3, GAB2, GABARAPL1, GABPA, GABPB1, GABRR2, GADD45A, GADD45B, GARIN5A, GARRE1, GDA, GDF1, GDF15, GFPT2, GFUS, GGPS1, GID4, GIT1, GJB3, GJB5, GLDN, GLTPD2, GLUD1, GMPR, GNA12, GNB5, GNG7, GNRH2, GOLPH3, GOLPH3L, GON7, GORAB, GPANK1, GPR107, GPR137B, GPR161, GPRASP1, GPT, GRB10, GSDMA, GSDMD, GSDME, GSG1, GSN, GSTZ1, GTF2A1, GTF2B, GTF3A, GTF3C2, GUCD1, GXYLT2, H1-0, H1-10, H1-2, H1-3, H2AC20, H2AX, H2AZ1, H2BC18, H3C12, H3C2, H3C4, H3C7, H4C4, HAAO, HADHB, HARBI1, HAS3, HAUS4, HBP1, HDAC11, HDAC7, HDHD5, HEXA, HFE, HID1, HIF1AN, HIGD2A, HINT2, HIP1, HIPK2, HKDC1, HLA-C, HNF1A, HNMT, HOXA10, HOXA11, HOXA3, HOXB7, HOXB8, HOXC6, HOXD9, HPCAL1, HRCT1, HRH1, HS3ST3B1, HSCB, HSD17B1, HSD17B11, HSPA1B, HSPB1, HTATIP2, HYI, ICA1, ICOSLG, IER2, IER3IP1, IER5, IER5L, IFI6, IFITM3, IFNGR2, IFT25, IFT74, IGF1R, IKBKG, IL10RB, IL15RA, IL17RA, IL18, IL18BP, IL1R2, IL1RN, IL20RA, IL3RA, IL40, IL4R, IL6R, IMPA2, INF2, ING1, INKA2, INPP5K, INSR, INTS6, IP6K1, IQCE, IQSEC1, IRAG1, IRF2, IRS1, IRS2, ISCU, ITGA3, ITGA6, ITGB5, ITGB8, ITIH2, ITLN2, ITM2B, JAK1, JMJD1C, JUN, JUP, KBTBD3, KCNMB3, KCNV1, KCTD18, KCTD21, KDELR1, KIAA0040, KIAA1191, KIF3B, KIF9, KLF3, KLF6, KLF7, KLF9, KLHDC3, KLHDC7A, KLHL27, KLHL36, KLK10, KLK11, KLK6, KPNA6, KRABD5, KREMEN1, KRT18, KRT19, L3MBTL1, L3MBTL3, LACTB2, LAMC2, LAMTOR4, LAPTM4A, LARP6, LASP1, LCMT1, LDLRAD3, LFNG, LGI4, LGMN, LGR4, LGR5, LHX4, LIMD2, LINS1, LIPH, LITAF, LMAN2, LMAN2L, LMTK3, LNX1, LONRF1, LPXN, LRCH4, LRFN3, LRP5, LRRC2, LRRC23, LRRC24, LRRC42, LRRC57, LRRIQ4, LSM4, LURAP1L, MAB21L3, MACF1, MAFF, MAGI1, MAML3, MAMSTR, MAP1A, MAP1LC3B2, MAP1S, MAP3K6, MAPK15, MAPKBP1, MAPRE3, MARCKS, MARK4, MAT2B, MAX, MBD4, MBLAC1, MBOAT4, MBTPS1, MCOLN3, MEAK7, MED11, MED29, MED7, METTL17, MFAP4, MFSD12, MGLL, MGST2, MGST3, MIA, MICAL2, MID1IP1, MIGA1, MIPEP, MKRN1, MLXIP, MLYCD, MMP2, MMP24, MOSPD1, MOSPD3, MPC2, MPI, MRPL34, MRPL41, MRPL43, MRPL45, MRPL53, MSI2, MSRB2, MSX2, MTFP1, MTHFR, MTMR14, MTNR1A, MUCL3, MVB12B, MXI1, MXRA7, MYBPC3, MYC, MYL11, MYO10, MYO18A, MYO1E, MYO1F, MYO9B, MYORG, NAA60, NAGK, NAIF1, NAPG, NAT1, NBL1, NCEH1, NCK2, NCSTN, NDE1, NDRG1, NDRG4, NDUFB11, NDUFB9, NDUFS2, NEBL, NEDD4L, NEURL1B, NFE2, NFIL3, NIBAN2, NINJ2, NLRP9, NOD2, NOL7, NOS1AP, NPAS1, NPTX1, NR1H3, NR1I2, NR2F2, NR6A1, NUAK1, NUBP1, NUDT7, NXT2, OAS2, OFD1, OGFOD2, OPTN, OR2B2, OR4K13, OSBPL10, OSGIN1, OVOL2, PAFAH1B2, PALM2AKAP2, PAPLN, PAPSS1, PAQR4, PARVA, PBDC1, PCBD2, PCDH1, PCDHAC2, PCDHGC4, PCDHGC5, PCK2, PCMTD1, PCTP, PDCL3, PDLIM1, PDZK1, PEF1, PERP, PEX11G, PEX19, PEX26, PFDN1, PFDN5, PGAM5, PGLS, PGPEP1, PIGB, PIMREG, PINK1, PIP5KL1, PISD, PIWIL2, PKD1L3, PKLR, PLA2G6, PLAC8, PLCD1, PLD2, PLEKHA2, PLEKHB1, PLEKHM1, PLEKHM3, PLPP3, PLXNA2, PLXNB2, PMAIP1, PNKD, PODXL, POFUT1, POFUT3, POLR2L, POMK, POMT2, PON1, POP4, POP5, POP7, POU2F3, PPFIBP1, PPIC, PPM1J, PPP1R11, PPP1R12C, PPP1R14B, PPP1R14D, PPP2R2D, PRDM11, PRDX2, PRELP, PRKCA, PRPF18, PRR15, PRR5, PRR5L, PRSS22, PRSS48, PSAP, PSMG4, PSORS1C1, PTCH1, PTER, PTGES, PTGR1, PTK2B, PTOV1, PTPN14, PTPN23, PTPRJ, PTTG1IP, PYROXD2, QRICH2, RAB11B, RAB11FIP1, RAB11FIP4, RAB25, RAB30, RAB37, RAB3B, RAB40A, RAB43, RAB9A, RABGEF1, RABL2A, RALGDS, RAP1GAP2, RAPGEF1, RAPGEF3, RARB, RARG, RASAL1, RASGEF1B, RASGRF1, RBP1, RBP5, RCBTB2, REM2, RERE, REST, RETREG1, RFTN2, RGL3, RGMA, RHBDD2, RHBDF2, RHOB, RHPN2, RICTOR, RIN2, RIOK3, RIPOR1, RIPPLY3, RNASEH1, RND3, RNF39, RNF44, ROPN1L, RPA3, RPL10, RPL26L1, RPL28, RPS26, RPS6KB2, RPUSD2, RRP36, RSBN1, RSPH1, RSPH9, RTN3, RUSF1, RWDD2A, RWDD3, RXRB, S100A4, S100P, SACK1G, SAMD15, SAP30BP, SAP30L, SASH1, SAT1, SCARA3, SCARA5, SCARF1, SCCPDH, SCG5, SCGB1C1, SCRN1, SCUBE3, SDC4, SDF2L1, SDR16C5, SDR39U1, SEC14L1, SELENOH, SELENOP, SEMA3B, SEMA3C, SEMA4B, SEMA4D, SEPHS2, SERINC3, SERINC5, SERPINB8, SERPINC1, SERTAD3, SERTAD4, SESN3, SETD4, SF1, SFI1, SGK2, SGMS1, SHF, SHLD1, SIGLEC9, SIPA1L3, SLC10A6, SLC11A1, SLC13A4, SLC16A1, SLC16A5, SLC1A1, SLC23A1, SLC25A16, SLC25A18, SLC2A12, SLC2A6, SLC31A2, SLC39A2, SLC43A1, SLC43A2, SLC47A2, SLC52A2, SLC52A3, SLC5A10, SLC5A2, SLC61A1, SLC6A20, SLC7A8, SLC9D1, SMG8, SMPD2, SMPD3, SMPDL3A, SNAP23, SNRNP35, SNRPB2, SOD2, SORBS3, SORL1, SOX13, SOX9, SPACDR, SPARC, SPATA24, SPIN3, SPINT1, SPINT2, SPIRE2, SPR, SPRY2, SPTLC2, SPTSSB, SQOR, SRD5A1, SRP14, SRPX2, SRSF8, SSH3, SSTR2, SSUH2, STAB2, STAG3, STAM2, STAT2, STK16, STK38, STN1, STRIP1, STX18, SVBP, SWAP70, SYNE2, SYNM, SYNPO, SYTL1, TAB1, TACC2, TACO1, TACSTD2, TAF7, TAPBP, TAS1R3, TBC1D15, TBC1D17, TBCE, TCEAL4, TCF12, TCF7, TCHH, TCP11L1, TDP2, TEAD1, TEDC1, TEN1, TEP1, TFAP2C, TFE3, TFF1, TGFA, TGFB1I1, TGFBR3, TGIF1, TGIF2, THAP1, THBS3, THNSL2, TIMM10B, TIMP2, TIPE1, TJAP1, TJP2, TK2, TLE1, TLE5, TLR2, TM4SF1, TM7SF2, TMC1, TMED1, TMED3, TMED9, TMEM127, TMEM143, TMEM17, TMEM171, TMEM217, TMEM234, TMEM250, TMEM255B, TMEM44, TMEM50A, TMEM59, TMEM60, TMEM98, TMOD1, TMPRSS3, TMPRSS4, TMPRSS6, TMSB10, TMT1B, TMTC4, TMX4, TNFAIP8, TNFRSF21, TNFSF8, TNRC18, TNS4, TOR1AIP2, TOR4A, TOX2, TP53, TP53RK, TP53TG5, TP73, TPGS2, TPP1, TPPP, TPRA1, TRAF4, TRAF6, TRAK1, TRAPPC6A, TRAPPC6B, TRIM38, TRIM54, TRIM68, TRMT112, TRMT9B, TRNP1, TSC22D1, TSFM, TSHZ1, TSLIG3B, TSPAN15, TTC22, TTC23L, TTC32, TTYH1, TTYH3, TULP3, TXNDC15, U2AF1L4, UBASH3B, UBC, UBE2D1, UCP3, UGT1A10, UGT1A3, UGT1A4, UGT1A5, UGT1A6, UGT1A7, UGT1A8, UGT1A9, UNC45A, UNC93B1, UQCRB, UQCRFS1, UROD, USP2, USP30, VAMP8, VASN, VGF, VIPAS39, VPS25, VRK3, VSIG10, VSTM5, VSX1, VWA5A, WARS1, WBP1L, WBP2, WDR25, WDR31, WDR45, WFDC3, WFS1, WHRN, WIPI2, WNT16, WNT2B, WWC3, XBP1, XTBD1, YARS2, YPEL2, YPEL5, ZACN, ZBED8, ZBED8L, ZBTB18, ZBTB38, ZBTB39, ZBTB4, ZBTB49, ZCCHC3, ZER1, ZFAND2A, ZFHX3, ZFP41, ZFPL1, ZFTA, ZFY, ZFYVE1, ZFYVE19, ZFYVE21, ZKSCAN1, ZKSCAN3, ZKSCAN8, ZMAT5, ZMIZ1, ZNF101, ZNF136, ZNF160, ZNF18, ZNF2, ZNF212, ZNF217, ZNF24, ZNF260, ZNF275, ZNF30, ZNF331, ZNF391, ZNF394, ZNF416, ZNF419, ZNF426, ZNF444, ZNF490, ZNF519, ZNF543, ZNF573, ZNF580, ZNF581, ZNF585B, ZNF596, ZNF613, ZNF616, ZNF675, ZNF688, ZNF69, ZNF749, ZNF765, ZNF766, ZNF821, ZNF845, ZNF92, ZNHIT2, ZSCAN26, ZSCAN31
